Paper: PMC12316597
Source: Rummagene, which extracts columns of genes from supplementary tables. Genes are given as human symbols even where the study used another organism, and not in the table's order.

Column: JCMM-29-e70667.nxml-TABLE_1-Gene; JCMM-29-e70667.nxml-TABLE_4-Gene
Genes (6): ATXN2, ATP10A, LAMA2, WWP1, FMO5, SLC18A1
